Paper: PMC10293385 (part 3 of 4)
Gene lists read by software from the paper's tables and supplementary files (Rummagene). Names were converted to human gene symbols, whatever the organism studied; row order is not kept.

Column: 12020_2023_3349_MOESM1_ESM.docx-2-Gene_4
Caption: as an internal reference for gene detection. Primer sequences were shown in Supplementary Table **S1**  Supplementary_Material revised
Genes (1709): AAAS AACS AADAC AADAT AAMDC AAR2 AARSD1 ABCA8 ABCB1 ABCB10 ABCB11 ABCC2 ABCC4 ABCD1 ABCD2 ABCF1 ABCG2 ABHD11 ABHD12 ABHD14B ABHD15 ABHD17A ABHD3 ABHD5 ABHD8 ABI3 ABO ABRACL ACAD8 ACAD9 ACADL ACADVL ACAP3 ACAT2 ACBD4 ACBD5 ACBD6 ACCS ACD ACE ACER1 ACIN1 ACKR4 ACMSD ACO2 ACOT13 ACOT4 ACOX2 ACP2 ACP5 ACP6 ACR ACSBG1 ACSBG2 ACSL1 ACSL4 ACSM5 ACSS3 ACTA1 ACTB ACTC1 ACTG2 ACTL6A ACTMAP ACTN1 ACTN3 ACTN4 ACTR1A ACTR1B ACTR3C ACTRT3 ACVR1C ACYP1 ADA ADAM12 ADAM15 ADAM32 ADAMDEC1 ADAMTS1 ADAMTS15 ADAMTS18 ADAMTS4 ADAMTS9 ADAMTSL1 ADAMTSL3 ADAT1 ADCY2 ADCY6 ADCY7 ADCYAP1 ADCYAP1R1 ADGRA2 ADGRB2 ADGRD1 ADGRF5 ADGRL4 ADGRV1 ADH1A ADHFE1 ADIG ADIRF ADISSP ADORA2B ADORA3 ADPRHL1 ADPRS ADRA1A ADRB1 ADRB2 AEBP2 AFAP1 AFAP1L2 AFF3 AFP AGAP4 AGAP9 AGBL2 AGO2 AGPAT4 AGT AGTR2 AGXT2 AHCY AHR AHRR AIF1 AIF1L AIG1 AIP AIRIM AK8 AKAP1 AKAP11 AKAP17A AKAP19 AKNA AKR1B10 AKR1D1 AKR7A2 AKT1 AKT1S1 ALAD ALAS1 ALDH1A2 ALDH1B1 ALDH5A1 ALDOA ALG12 ALG3 ALG5 ALKBH2 ALOX12 ALOX15 ALOX5 ALOX5AP ALPK2 ALPK3 ALX4 ALYREF AMBN AMDHD1 AMELX AMFR AMMECR1L AMN1 AMOT AMPD2 AMPD3 AMPH AMT ANAPC11 ANAPC15 ANGPT2 ANGPT4 ANGPTL6 ANGPTL7 ANGPTL8 ANHX ANKDD1A ANKLE1 ANKRA2 ANKRD1 ANKRD13A ANKRD13B ANKRD18B ANKRD22 ANKRD23 ANKRD30A ANKRD33 ANKRD33B ANKRD34C ANKRD37 ANKRD46 ANKRD50 ANKRD52 ANKRD55 ANKS1A ANKS4B ANKZF1 ANO10 ANO5 ANO7 ANP32D ANXA1 ANXA10 ANXA2 ANXA2R AOC1 AOC2 AOPEP AP1B1 AP1M1 AP2M1 AP2S1 AP4M1 AP5B1 AP5S1 APAF1 APBA1 APBA3 APCS APEH APEX2 APIP APOA1 APOA2 APOB APOBEC2 APOBEC3D APOBEC3F APOBEC3G APOBEC4 APOC1 APOH APOL1 APOL3 APOL4 APOLD1 APPL2 AQP1 AQP10 AQP9 ARAP3 ARC ARF1 ARF5 ARG2 ARHGAP10 ARHGAP11A ARHGAP20 ARHGAP24 ARHGAP26 ARHGAP28 ARHGAP30 ARHGAP31 ARHGAP39 ARHGAP42 ARHGAP6 ARHGAP9 ARHGEF1 ARHGEF11 ARHGEF17 ARHGEF18 ARHGEF25 ARHGEF26 ARHGEF3 ARHGEF33 ARHGEF38 ARHGEF4 ARID5A ARL13B ARL14 ARL14EP ARL2 ARL4A ARL4C ARL8A ARL9 ARMC12 ARMC2 ARMCX6 ARMH3 ARMH4 ARPC1B ARPC4 ARRB1 ARRB2 ARRDC1 ARRDC2 ARSJ ART5 ARTN AS3MT ASAP3 ASB11 ASB12 ASB13 ASB16 ASB8 ASCL3 ASF1B ASL ASMTL ASNSD1 ASPHD2 ASPM ASPN ASPSCR1 ASRGL1 ASS1 ASTE1 ASTN1 ATCAY ATF3 ATF7IP2 ATG101 ATG4B ATG4C ATG9A ATL1 ATN1 ATOH1 ATOH8 ATOX1 ATP10B ATP13A1 ATP13A5 ATP1B2 ATP1B3 ATP1B4 ATP2A2 ATP5F1B ATP5F1D ATP5F1E ATP5IF1 ATP5MC1 ATP5MC2 ATP5MC3 ATP5ME ATP5MG ATP6V0A1 ATP6V0B ATP6V0E1 ATP6V0E2 ATP6V1E2 ATP6V1G2 ATP6V1G3 ATP8A1 ATP8B1 ATP8B2 ATP8B4 ATXN7L2 AUNIP AURKC AVEN AVPI1 AXIN1 B3GALT2 B3GAT1 B3GNT5 B3GNT9 B4GALT5 BABAM1 BAG3 BAMBI BANF2 BANK1 BAP1 BASP1 BATF BATF2 BATF3 BAX BBLN BBOF1 BBOX1 BBS10 BBS12 BBS2 BBS4 BBS5 BBS7 BCAM BCAP31 BCAR3 BCAS3 BCAT1 BCDIN3D BCHE BCKDHA BCKDK BCL11B BCL2 BCL2A1 BCL2L12 BCL2L2 BCL7A BCL7B BCL7C BCL9 BCL9L BCLAF3 BCO2 BCS1L BDH2 BDKRB2 BDP1 BEND3 BEND5 BEST2 BEX1 BEX5 BFAR BFSP1 BFSP2 BGN BHLHE40 BHLHE41 BHMT BID BIK BIN1 BIN2 BIN3 BIRC2 BIRC3 BLACAT1 BLID BLMH BLNK BLOC1S1 BLOC1S4 BLVRB BMAL1 BMF BMP10 BMP2 BMP3 BMP4 BMP6 BMPER BMPR1B BMS1 BOC BOD1 BORA BORCS7 BPHL BPIFA1 BPIFA2 BPIFA3 BPIFB2 BPY2 BRAT1 BRCA2 BRD9 BRF2 BRI3 BRI3BP BRINP1 BRINP2 BRINP3 BRK1 BRMS1 BRPF1 BSDC1 BSG BSN BST2 BTBD10 BTBD18 BTBD19 BTBD2 BTBD3 BTBD6 BTC BTG2 BTK BTLA BTN3A1 BTN3A2 BTNL3 BTNL9 BUB1B BUD13 BYSL BZW2 C10orf95 C11orf24 C11orf65 C11orf68 C11orf96 C12orf43 C12orf57 C12orf75 C14orf39 C14orf93 C16orf54 C16orf89 C17orf58 C17orf75 C19orf12 C19orf33 C19orf53 C1QTNF1 C1QTNF3 C1QTNF7 C1orf115 C1orf122 C1orf162 C1orf167 C1orf21 C1orf216 C1orf226 C1orf50 C1orf52 C1orf87 C1orf94 C2 C20orf173 C20orf96 C22orf23 C2CD4A C2orf42 C2orf80 C2orf81 C3 C3AR1 C3orf49 C3orf70 C4BPA C4orf17 C4orf46 C5 C6orf141 C7 C7orf33 C8B C8orf33 C8orf34 C8orf48 C8orf76 C9orf72 CA1 CA11 CA12 CA14 CA3 CA4 CA8 CAAP1 CAB39L CABCOCO1 CABLES2 CABP5 CACNA2D3 CACNA2D4 CACNG6 CADM2 CALCB CALCRL CALHM1 CALM1 CALML6 CALR CALR3 CAMK1 CAMK1D CAMK1G CAMK4 CAMLG CAMTA2 CAND1 CAPG CAPN15 CAPN3 CAPN6 CAPN8 CAPRIN2 CAPSL CAPZA3 CARD16 CARD6 CARNMT1 CARNS1 CASD1 CASKIN2 CASP1 CASP12 CASP3 CASP4 CASP7 CASQ1 CASQ2 CATSPER1 CAVIN2 CBLL1 CBLN1 CBLN2 CBLN3 CBR1 CBR3 CBX6 CBX7 CBY3 CC2D2B CCBE1 CCDC102A CCDC102B CCDC106 CCDC107 CCDC110 CCDC112 CCDC122 CCDC124 CCDC137 CCDC138 CCDC14 CCDC146 CCDC148 CCDC152 CCDC167 CCDC170 CCDC172 CCDC177 CCDC181 CCDC184 CCDC3 CCDC38 CCDC42 CCDC51 CCDC54 CCDC60 CCDC66 CCDC68 CCDC7 CCDC80 CCDC82 CCDC83 CCDC85A CCDC87 CCDC88C CCDC89 CCDC90B CCDC91 CCDC97 CCDC9B CCER1 CCK CCKBR CCL11 CCL13 CCL16 CCL18 CCL19 CCL2 CCL20 CCL21 CCL23 CCL25 CCL4 CCL7 CCL8 CCM2L CCN1 CCN2 CCNA1 CCNB3 CCND1 CCNE2 CCNO CCNP CCR1 CCR3 CCR4 CCR5 CCR6 CCR7 CCR8 CCRL2 CCSER1 CCT4 CCT5 CCT6B CCT7 CCZ1 CCZ1B CD101 CD109 CD14 CD151 CD160 CD163L1 CD177 CD180 CD19 CD1A CD1B CD1C CD1E CD200R1 CD207 CD22 CD226 CD244 CD247 CD28 CD33 CD37 CD38 CD3D CD3E CD3G CD4 CD40LG CD48 CD6 CD69 CD72 CD74 CD83 CD84 CD86 CD8A CD9 CDA CDC25B CDC37 CDC42BPA CDC42BPB CDC42EP1 CDC42EP4 CDC42EP5 CDCA4 CDCA7L CDCA8 CDH10 CDH11 CDH12 CDH13 CDH18 CDH19 CDH20 CDH24 CDH3 CDIP1 CDK5 CDK5RAP3 CDKL1 CDKN1A CDKN2C CDKN3 CDNF CDPF1 CDR2L CDSN CEACAM19 CEACAM21 CEBPB CEBPD CEBPG CELF6 CENATAC CENPB CENPC CENPH CENPL CENPQ CENPV CENPW CEP126 CEP15 CEP164 CEP19 CEP192 CEP290 CEP72 CER1 CERCAM CERK CERS2 CERS3 CES5A CETN1 CFAP119 CFAP184 CFAP20 CFAP210 CFAP263 CFAP418 CFAP47 CFAP54 CFAP68 CFAP69 CFAP97D1 CFC1B CFHR2 CFI CFP CGRRF1 CH25H CHAC1 CHAC2 CHAD CHAMP1 CHCHD1 CHCHD10 CHCHD4 CHCT1 CHD3 CHD8 CHEK2 CHI3L1 CHKB CHL1 CHMP1B CHMP2A CHMP7 CHN1 CHODL CHPF CHRM2 CHRM5 CHRNA5 CHST10 CHST11 CHST15 CHST2 CHST4 CHST7 CHSY3 CHUK CIART CIB4 CIDEB CILP CILP2 CIMAP2 CIMIP6 CIPC CIRBP CIROZ CISD1 CISH CITED2 CKAP2L CKB CKLF CKM CKMT2 CKS1B CKS2 CLASP1 CLC CLCA1 CLCA4 CLCN6 CLDN11 CLDN12 CLDN16 CLDN17 CLDN2 CLDN20 CLEC2B CLEC4G CLEC5A CLEC7A CLHC1 CLIC1 CLIC3 CLIP2 CLIP3 CLK2 CLN3 CLPP CLPTM1 CLRN3 CLSTN1 CLSTN2 CLTB CLTCL1 CLU CLUL1 CLVS1 CMA1 CMAS CMC1 CMC2 CMC4 CMIP CMPK2 CMTM3 CMTM7 CMTM8 CMTR1 CNDP1 CNGA1 CNKSR2 CNN1 CNNM1 CNNM3 CNPY1 CNTN1 CNTN3 CNTN4 CNTNAP1 CNTNAP2 CNTNAP3 CNTRL COA4 COA5 COA6 COASY COCH COG6 COG7 COL11A2 COL16A1 COL18A1 COL21A1 COL27A1 COL28A1 COL4A5 COL6A6 COL8A1 COL8A2 COLEC10 COLEC11 COLGALT1 COLGALT2 COMMD1 COMMD7 COMMD8 COMMD9 COPRS COPS4 COPS6 COPS7A COPZ2 COQ10A COQ5 COQ6 CORO1A CORO2A CORO2B CORO6 COTL1 COX14 COX17 COX4I2 COX5B COX6A2 COX6B1 COX7A1 COX7C COX8A COXFA4L3 CPA2 CPA4 CPAMD8 CPB2 CPEB1 CPLX1 CPN1 CPN2 CPNE1 CPNE4 CPO CPSF1 CPSF3 CPSF4 CPT1A CPTP CPVL CPXM1 CR1L CRABP2 CRB1 CRCP CREB3 CREB3L1 CREB5 CRELD1 CRHBP CRIM1 CRIP1 CRIP2 CRISPLD1 CRISPLD2 CRLF2 CRMP1 CRTAM CRTC3 CRY1 CRY2 CRYGN CRYGS CRYL1 CRYZL1 CSAD CSF2RB CSF3R CSH1 CSK CSMD3 CSN2 CSNK1D CSNK1E CSNK1G2 CSRNP1 CSRP1 CSRP3 CST6 CST7 CST8 CSTB CSTL1 CT83 CTDP1 CTDSP2 CTH CTHRC1 CTNNAL1 CTNS CTPS1 CTRB2 CTSD CTSE CTSF CTSG CTSH CTSK CTSL CTSW CTXN3 CUBN CUEDC2 CUTC CUX2 CUZD1 CX3CL1 CX3CR1 CXCL1 CXCL12 CXCL13 CXCL14 CXCL16 CXCL6 CXCL9 CXCR1 CXCR2 CXCR4 CXXC4 CXorf38 CXorf65 CYB561A3 CYB561D2 CYB5A CYB5D2 CYB5R2 CYB5R3 CYBA CYBB CYBC1 CYBRD1 CYC1 CYCS CYFIP2 CYLC2 CYP11A1 CYP1A2 CYP1B1 CYP20A1 CYP24A1 CYP2A7 CYP2B6 CYP2C19 CYP2J2 CYP2S1 CYP3A7-CYP3A51P CYP4F11 CYP4V2 CYP4X1 CYP4Z1 CYP7B1 CYS1 CYSLTR1 CYSLTR2 CYSTM1 CYTH1 CYTH4 CYTL1 CYYR1 DAAM1 DAAM2 DAB1 DAB2 DACH1 DACT1 DACT2 DAG1 DAPL1 DARS2 DAW1 DBF4 DCBLD1 DCHS1 DCHS2 DCK DCLK1 DCLRE1A DCN DCPS DCST1 DCST2 DCSTAMP DCTN1 DCTN3 DCTPP1 DCUN1D3 DCXR DDAH2 DDB1 DDB2 DDIAS DDR2 DEF6 DEPP1 DIP2C DIPK2A DLC1 DLGAP4 DNAJC18 DNM1 DOK5 DPT DPYSL2 DPYSL3 DYNLT1 DZIP1 EBF1 EBF3 ECM2 ECSCR EDF1 EDIL3 EEF1D EFEMP1 EFEMP2 EFHD1 EFNB2 EIF3G ELF3 ELK3 ELN EMCN EMILIN2 EMP1 EMP2 EMP3 ENG ENPP2 ENPP6 EOLA1 EPAS1 EPDR1 EPHA3 EPHB1 EPHX1 EPS8 ESYT1 EVC EXTL2 EYA1 EZH1 F13A1 F8 FAAP24 FABP5 FAM13A FAM174C FAM241A FAT4 FAU FBLN1 FBLN5 FBN1 FBXL7 FCER1G FCGR2B FER FERMT2 FGFR1 FIBIN FIMP1 FKBP9 FLACC1 FN1 FNDC11 FOXP2 FOXRED2 FPR3 FRMD5 FSAF1 FSTL1 FTL FUT6 FYB2 FZD4 GABARAP GALNT15 GAS1 GAS7 GATD3 GBE1 GBP2 GCNA GEM GET3 GFPT2 GHR GIMAP6 GJA1 GLMP GNA12 GNAI2 GNG11 GNG2 GOLIM4 GON7 GPC6 GPNMB GPR34 GPRASP3 GPX1 GPX8 GRAMD1C GRB7 GRIP1 GRK3 GRK6 GSDME GSTM3 GSTM4 GSTM5 GSTO2 GUCY1A2 GULP1 GXYLT2 GYPC HDGFL3 HDHD5 HEG1 HGSNAT HIF3A HIGD2A HLF HNRNPA0 HPGDS HTRA1 ICAM3 IFIT3 IFITM2 IFITM3 IFTAP IGF1 IGFBP3 IGFBP4 IGFBP5 IGFBP6 IGFBP7 IL17RD IL1R1 IL33 IL40 INAVA INTS13 IQSEC1 IRAK3 IRS2 ITGA1 ITGA5 ITGAM ITGB5 ITGBL1 ITPRIPL2 ITSN1 JAG1 JAM2 JAM3 JCAD JDP2 KASH5 KCNE3 KCTD20 KDR KIFAP3 KIRREL1 KITLG KLF4 KLF6 KRTCAP2 LAIR1 LAMB1 LAMB2 LAMC1 LATS2 LDB2 LEPR LGMN LHFPL6 LIAT1 LILRB1 LILRB5 LLGL2 LMTK1 LMTK3 LOX LOXL1 LPAR1 LPAR3 LRATD1 LRMDA LRRC17 LRRC32 LRRN4CL LTBP1 LTBP2 LUM LYVE1 MAB21L4 MACIR MAF MAFB MAMDC2 MAN1A1 MAN1C1 MAP1A MAP1B MAP3K20 MAP3K9 MAP4 MCUB MEI1 MET MFAP4 MFAP5 MICOS13 MIF MISO1 MITF MKNK1 MLLT10 MMP7 MMRN2 MN1 MPDZ MPEG1 MPRIP MPZL3 MRC1 MRNIP MRPL36 MRPL57 MS4A4A MS4A6A MS4A7 MSRB3 MT-ATP6 MT-CO1 MT-CO2 MTARC2 MTNAP1 MTRES1 MTSS1 MXRA7 MYG1 MYH10 MYH14 MYOF NAP1L3 NAP1L5 NAV1 NAV3 NAXE NDN NDNF NDUFA1 NDUFA3 NDUFB10 NDUFB11 NEBL NECAB1 NEGR1 NEK3 NFE2L1 NICOL1 NID1 NID2 NOCT NOPCHAP1 NOX4 NPC2 NR2F2 NRN1 NRP1 NT5E NTAN1 NTRK2 NUAK1 NUP210 OGN OLFML1 OLFML2B OLFML3 OMD OSR2 OST4 OVOL1 OVOL2 PAPSS2 PARVA PCARE PCBD1 PCDH18 PCDHGA3 PCOLCE PCOLCE2 PCYT1A PDE5A PDGFD PDGFRL PDK4 PEA15 PEAK1 PECAM1 PET100 PFDN5 PGGT1B PHLDB2 PI3 PIM2 PITPNM2 PLA2G5 PLAGL1 PLAT PLBD1 PLCD3 PLCH1 PLEK PLEKHH2 PLPP1 PLPP3 PLS3 PLSCR4 PLVAP PLXDC2 PMEPA1 PMP22 PNMA1 POF1B POLR1G POPDC1 POU2AF3 PPDPF PPDPFL PPP1R12B PRELP PRMT2IP PROS1 PRRX1 PRSS23 PSD3 PTGIS PTPN14 PTPRB PTPRG PTPRM QNG1 RAB23 RAB28 RAB31 RAD23A RAMP2 RAP2B RBCK1 RBFOX2 RBMS1 RBMS2 RBMS3 RBPMS RCAN2 RFTN1 RGL1 RIMKLB RIOX1 RIPOR1 RNASE1 RNF181 ROBO1 RPL10A RPL11 RPL12 RPL14 RPL15 RPL19 RPL23A RPL24 RPL27 RPL29 RPL3 RPL32 RPL34 RPL35 RPL36 RPL37 RPL37A RPL38 RPL39 RPL41 RPL8 RPLP0 RPS10 RPS11 RPS12 RPS17 RPS18 RPS19 RPS21 RPS27L RPS29 RPS4X RPS5 RPS6KA2 RPS7 RRAS RSPO3 RTL8C RUNX1T1 S100A10 S100A4 S1PR3 SAMTOR SCARA5 SCML1 SDC2 SDF2L1 SDHAF3 SDHAF4 SDR42E1 SEC23A SELENOP SELENOW SEMA3C SEMA3G SEPTIN11 SEPTIN8 SERPINF1 SERPING1 SERPINH1 SFRP2 SFRP4 SGCB SGCD SH3D19 SH3KBP1 SH3PXD2A SHANK3 SHE SIGLEC1 SKP2 SLC16A7 SLC25A6 SLC9B2 SLCO2B1 SLIT2 SMAD3 SMCO1 SMIM22 SMIM26 SMIM29 SNAI2 SNED1 SNX10 SPACA9 SPARC SPARCL1 SPINDOC SPMIP2 SPMIP4 SPMIP5 SPOCK1 SPRY4 SPTAN1 SPTBN1 SRGAP2 SRPX STAB1 STEAP2 STEEP1 STOM STON2 STPG3 STPG4 STS STUM STXBP1 SULF1 SVBP SVIL SYNE1 SYNPO2 SYTL1 SYTL2 TACC1 TACSTD2 TASL TBL3 TBX18 TCF4 TCF7L1 TEAD1 TERB1 TEX44 TEX46 TEX47 TGFBI TGFBR2 TGFBR3 THBS2 THSD4 TIGAR TIMM29 TIMP2 TIMP3 TLN1 TLR4 TMED3 TMEM121B TMEM176A TMEM200B TMEM237 TMEM255A TMEM256 TMEM266 TMEM268 TMEM43 TMEM61 TMEM64 TMOD1 TMOD2 TMSB10 TMSB4X TMTC1 TNFRSF21 TNRC6A TNS2 TOB2 TPP1 TRAF4 TRIO TRIP10 TRPC1 TSHZ3 TSKU TSPAN18 TSPAN7 TSPOAP1 TTC28 TUBA1A TUBB2A TUBB6 TULP3 TYROBP UACA UBA52 UBB UCHL1 UPF3A UQCC3 UQCC4 UQCRQ UXT VAT1 VCAN VCL VIM VIT VMA22 VSIG4 VSIR VWF WDCP WDR83OS WLS XDH YJU2B ZDHHC7 ZFHX4 ZFP36L2 ZFTA ZNF117 ZNF423 ZNF436 ZNF438 ZNF521 ZNF532 ZNF704 ZNHIT6

Column: 12020_2023_3349_MOESM1_ESM.docx-2-Gene_5
Caption: as an internal reference for gene detection. Primer sequences were shown in Supplementary Table **S1**  Supplementary_Material revised
Genes (1286): ABITRAM ABRAXAS1 ACOD1 ADGRA3 ADGRE1 ADGRE2 ADGRE3 ADGRG2 ADGRG4 ADGRG7 ALKAL2 ANKRD40CL ANOS1 ARHGAP45 BRD3OS BTBD8 C10orf143 C2orf92 CALHM4 CALHM5 CALHM6 CCDC191 CCNQ CIAO2B CIMIP2B CYRIA DDIT3 DDIT4 DDRGK1 DDX1 DDX11 DDX19B DDX21 DDX25 DDX39A DDX3Y DDX41 DDX43 DDX53 DDX60 DECR2 DEFA5 DEFA6 DEFB1 DEFB108B DEFB118 DEFB121 DEFB125 DEFB126 DEFB129 DEFB132 DELE1 DENND1C DENND2D DENND3 DEPDC5 DERA DES DET1 DEXI DGAT1 DGKD DGKI DGKQ DHCR24 DHCR7 DHDDS DHFR2 DHPS DHRS1 DHRS11 DHRS7B DHRS9 DHX33 DIO2 DIPK1A DIS3L DISP1 DKK1 DKK2 DKK3 DKK4 DLG2 DLGAP5 DLK2 DLL1 DLST DLX3 DLX5 DMBX1 DMC1 DMKN DMRT1 DMRTA2 DMTN DMWD DNA2 DNAAF3 DNAAF4 DNAH8 DNAJB1 DNAJB5 DNAJC17 DNAJC24 DNAJC28 DNAJC5G DNAJC9 DNAL1 DNAL4 DNASE1L1 DNASE1L3 DNM3 DNMT1 DNTTIP1 DOCK10 DOCK2 DOCK3 DOCK7 DOCK8 DOK3 DOLK DONSON DPEP2 DPF2 DPH2 DPM3 DPP3 DPP6 DPPA5 DPY19L2 DRAM1 DRAP1 DRC1 DRD1 DRD5 DSC1 DSC3 DSE DSPP DSTYK DTWD2 DTX1 DUOX1 DUOX2 DUSP11 DUSP12 DUSP14 DUSP23 DUSP28 DUSP4 DUSP5 DUSP7 DVL1 DXO DYDC1 DYDC2 DYNC1I1 DYNC2H1 DYNLRB2 DYRK3 DYRK4 DYSF E2F1 E2F2 E2F5 E2F6 EAF1 EBF2 EBLN2 EBPL ECH1 ECHDC2 ECHDC3 ECI1 ECM1 EDARADD EDEM1 EDEM2 EDN1 EDNRB EEF2KMT EFCAB12 EFCC1 EFHB EFNA1 EFNA3 EFNA4 EFNB3 EFS EGF EGFL6 EGFLAM EGR1 EGR2 EGR3 EHBP1L1 EHD1 EHMT1 EID3 EIF1AY EIF2B3 EIF2B4 EIF2B5 EIF3C EIF3D EIF3I EIF4A3 EIF6 ELAC1 ELAPOR2 ELAVL2 ELF4 ELOF1 ELOVL3 ELOVL4 ELOVL6 ELOVL7 ELP4 ELSPBP1 EMB EMC10 EMC6 EMG1 EMILIN3 EML1 EMX2 EN1 ENC1 ENDOD1 ENDOU ENO2 ENPEP ENPP1 ENPP4 ENTPD1 ENTPD7 ENTREP1 ENTREP2 EOGT EOMES EPB41L1 EPB41L4B EPB41L5 EPB42 EPC2 EPHA2 EPHA5 EPHA7 EPHA8 EPHB2 EPHB6 EPHX4 EPSTI1 ERAL1 ERAP2 ERFE ERI3 ERICH4 ERMAP ERMARD ERMN ERP27 ERP29 ERRFI1 ERV3-1 ERVFRD-1 ERVMER34-1 ERVW-1 ESPL1 ETAA1 ETFB ETFDH ETHE1 EVA1A EVA1C EVC2 EVI2A EXO1 EXOC2 EXOC3L2 EXOSC5 EXOSC9 EXT1 EYA2 EYS F11R F2R F2RL2 F2RL3 FAAH2 FAHD1 FAIM FAIM2 FAM107A FAM110A FAM110B FAM110C FAM120C FAM124B FAM135B FAM13B FAM13C FAM149A FAM162B FAM184B FAM186B FAM193A FAM193B FAM20B FAM219A FAM219B FAM228A FAM228B FAM229B FAM234A FAM32A FAM3C FAM43A FAM43B FAM47C FAM47E FAM50A FAM53C FAM81A FAM89B FAM90A1 FAM9C FANCD2OS FANCF FANCG FANK1 FAP FASN FASTKD1 FASTKD3 FASTKD5 FAT1 FAXC FAXDC2 FBLN7 FBXL12 FBXL2 FBXL22 FBXO15 FBXO17 FBXO27 FBXO3 FBXO43 FBXO46 FBXO6 FBXW12 FBXW4 FCAMR FCER1A FCER2 FCGBP FCGR2A FCGR2C FCGR3B FCGRT FCN1 FCRL1 FCRL2 FCRL3 FCRL4 FCRLB FDPS FDX2 FDXACB1 FEM1A FEN1 FER1L5 FES FETUB FFAR2 FGD1 FGD2 FGD3 FGF1 FGF13 FGF16 FGF18 FGF19 FGF20 FGF23 FGF7 FGF8 FGFBP1 FGFBP2 FGFBP3 FGFR2 FGFR3 FGR FHDC1 FHIP1B FHIP2A FHIT FHL2 FHL5 FHOD1 FHOD3 FIBP FICD FIGN FILIP1 FIS1 FJX1 FKBP1B FLAD1 FLG FLII FLNA FLNB FLOT2 FLRT1 FLRT3 FLT1 FLT3 FLYWCH1 FMN1 FMNL3 FMO1 FMO3 FMOD FN3K FN3KRP FNDC1 FNDC4 FNDC7 FNDC9 FOLH1 FOLR2 FOS FOSB FOSL1 FOSL2 FOXD1 FOXF1 FOXI1 FOXM1 FOXO6 FOXP4 FOXR2 FOXRED1 FPR1 FPR2 FRAT1 FRAT2 FREM1 FRMD3 FRMD4B FRMD7 FRRS1 FRRS1L FRS3 FRY FRZB FSCN1 FSD2 FTSJ3 FUBP3 FUCA2 FUT4 FXYD4 FXYD6 FXYD7 FYB1 FYCO1 FZD1 FZD6 G6PC2 G6PD GAA GAB2 GAB3 GABARAPL1 GABRA3 GABRA6 GABRP GAD1 GADD45A GADD45B GADL1 GAGE1 GAK GAL3ST4 GALNT11 GALNT12 GALNT16 GALNT18 GALNTL5 GALNTL6 GALR1 GALR2 GAP43 GAPDH GAPT GAREM2 GARIN1A GARIN2 GARRE1 GAS2L1 GASK1A GASK1B GAST GATA6 GBF1 GBGT1 GBP3 GCA GCDH GCLM GCM1 GCNT4 GCSAML GDAP2 GDF10 GDF3 GDF5 GDF9 GDI1 GDPD1 GDPD3 GDPGP1 GEMIN5 GFI1 GFRA1 GGCT GGH GGT1 GGTA1 GGTLC1 GH1 GHDC GIGYF2 GIMAP1 GIMAP2 GIMAP4 GIN1 GINS1 GIPC1 GJA10 GJA4 GJA5 GJB2 GJB4 GJC1 GK GK2 GK3 GKN2 GLB1L GLCE GLDC GLI2 GLIPR2 GLIS1 GLIS2 GLIS3 GLMN GLRB GLRX GLRX2 GLT1D1 GLYAT GLYATL2 GM2A GMFG GMIP GML GNA14 GNAT2 GNB2 GNG13 GNG3 GNG4 GNL3 GNLY GNPDA1 GNRH1 GOLGA1 GOLGA6A GOLM1 GOLT1A GOT1L1 GP1BA GP6 GPA33 GPAA1 GPATCH1 GPATCH11 GPHA2 GPR101 GPR143 GPR146 GPR15 GPR158 GPR171 GPR174 GPR18 GPR183 GPR19 GPR21 GPR35 GPR4 GPR50 GPR63 GPR65 GPR75 GPR83 GPR84 GPR87 GPR88 GPRC5A GPRC5B GPRC5D GPSM3 GPT2 GPX2 GPX7 GRAMD1B GRAMD2A GRAMD2B GRB10 GRB14 GRIA1 GRID2 GRIN2D GRINA GRM3 GRN GRP GRPEL1 GRPR GSKIP GSS GSTA1 GSTA4 GSTM1 GSTM2 GSTP1 GSTT1 GSTT2 GSTT4 GSTZ1 GTF2F2 GTF2H3 GTF2IRD1 GTF2IRD2B GTSF1 GTSF1L GUCD1 GUF1 GUK1 GXYLT1 GYS1 GZMA GZMB GZMH GZMK H1-0 H1-1 H1-2 H1-3 H1-4 H2AC14 H2AC15 H2AC16 H2AC6 H2AC8 H2BC1 H2BC14 H2BC17 H2BC21 H3-3A H3C1 H3C11 H3C2 H3C3 H3C6 H3C7 H3C8 H4C1 H4C11 H4C13 H4C4 H4C5 HAAO HABP2 HACE1 HAND1 HAPLN4 HAS2 HAUS1 HAUS3 HAVCR2 HAX1 HBB HBD HBEGF HCAR1 HCAR3 HCCS HCFC1R1 HCK HCLS1 HCRTR1 HCST HDAC1 HDAC5 HDAC7 HDC HDDC3 HDGFL1 HDX HEATR3 HEBP2 HECW2 HEMGN HENMT1 HEPH HERC5 HES1 HEXIM1 HEY1 HEY2 HEYL HGH1 HHAT HHATL HHEX HHIPL1 HHIPL2 HIBCH HIC1 HINFP HINT2 HINT3 HIPK4 HIVEP2 HJURP HJV HLA-A HLA-B HLA-DMA HLA-DMB HLA-DOA HLA-DOB HLA-DPA1 HLA-DPB1 HLA-DQA1 HLA-DQB1 HLA-DQB2 HLA-DRA HLA-DRB4 HLA-E HLA-F HLA-G HMCN1 HMG20A HMGB3 HMGCR HMGCS1 HMGN5 HMOX1 HMX2 HNRNPF HOGA1 HOMEZ HOOK2 HOPX HOXA1 HOXA2 HOXB2 HOXB6 HOXB7 HOXC11 HOXC13 HOXC4 HOXC6 HOXC8 HOXC9 HOXD4 HOXD8 HP HPCAL1 HPD HPGD HPS5 HPSE HPSE2 HRC HRCT1 HRH1 HS3ST2 HS3ST3A1 HS3ST4 HSCB HSD11B2 HSD17B10 HSD17B3 HSD17B7 HSD17B8 HSD3B2 HSD3B7 HSDL1 HSF1 HSF2BP HSPA12A HSPA1L HSPA2 HSPA6 HSPB1 HSPG2 HTN3 HTR1B HTR1E HTR1F HTR2B HTR3A HTR3B HTR3C HTRA3 HTRA4 HUNK HVCN1 HYAL1 HYDIN HYI HYKK HYLS1 HYPK ICAM1 ICAM2 ICAM4 ICMT ICOS ID1 ID3 ID4 IDH3B IDI1 IDI2 IDNK IDO1 IER2 IER3 IER5 IFFO1 IFFO2 IFI27 IFI27L1 IFI44 IFI44L IFI6 IFIT1 IFIT2 IFIT5 IFITM1 IFNA10 IFNA17 IFNA21 IFNA4 IFNE IFNG IFNK IFRD1 IFRD2 IFT172 IFT20 IFT46 IFT88 IGBP1 IGDCC4 IGFBP2 IGFBPL1 IGFL1 IGFL2 IGSF1 IGSF22 IGSF6 IGSF8 IL10 IL10RA IL10RB IL11RA IL12A IL12RB2 IL13RA2 IL15 IL15RA IL17D IL17RC IL18R1 IL18RAP IL19 IL1B IL1R2 IL1RAPL2 IL2 IL21 IL21R IL22RA1 IL23A IL23R IL27RA IL2RA IL2RB IL32 IL36B IL36G IL37 IL4R IL6 IL6R IL7R IL9 ILDR2 ILF2 IMPA2 IMPDH1 INA INCENP INHBB INHBC INHBE INKA1 INMT INO80E INPP1 INPP4B INPP5A INPP5B INPP5E INSC INSL4 INTS2 INTS5 INTS6L INTU INVS IPCEF1 IPO11 IPO4 IQGAP2 IRAK1 IRAK1BP1 IRF1 IRF3 IRF4 IRF7 IRF8 IRGM IRS1 IRX1 IRX2 IRX5 ISCA2 ISL1 ISL2 ISM1 ISM2 ISOC2 ISX ITFG2 ITGA10 ITGA11 ITGA4 ITGA8 ITGAD ITGAE ITGAL ITGAX ITGB1BP2 ITGB2 ITGB4 ITIH3 ITK ITPA ITPKC ITPR1 IVL IZUMO2 JADE1 JADE3 JAK3 JAKMIP3 JOSD1 JOSD2 JPT1 JUN JUNB JUND KANK4 KAT2B KAT5 KAT8 KATNA1 KATNIP KBTBD11 KBTBD3 KCNA1 KCNA2 KCNA4 KCNA5 KCNA6 KCNAB1 KCNB1 KCNB2 KCND3 KCNE2 KCNE4 KCNE5 KCNG2 KCNG4 KCNIP1 KCNJ11 KCNJ14 KCNJ2 KCNJ5 KCNJ8 KCNK13 KCNK17 KCNK2 KCNK3 KCNMA1 KCNMB1 KCNMB3 KCNN2 KCNQ3 KCNQ5 KCNRG KCNS3 KCNT2 KCTD18 KCTD21 KCTD9 KDM4A KDM5D KDM7A KEAP1 KEL KERA KHDC1 KHDC1L KHDRBS2 KHDRBS3 KIAA0232 KIAA0319L KIAA0408 KIAA0753 KIAA0930 KIAA1210 KIAA1586 KIAA1755 KIAA1958 KIAA2013 KIF12 KIF13B KIF15 KIF16B KIF18A KIF20A KIF20B KIF21B KIF24 KIF2B KIF3A KIF5A KIF7 KIF9 KIR2DL2 KIR2DL4 KIR2DL5A KIR2DS1 KIR2DS2 KIR2DS3 KIR2DS5 KIR3DL1 KIR3DL3 KIR3DS1 KIRREL2 KL KLC1 KLC2 KLF11 KLF13 KLF14 KLF15 KLF17 KLF2 KLF9 KLHDC1 KLHDC3 KLHDC7B KLHDC8B KLHDC9 KLHL11 KLHL12 KLHL13 KLHL2 KLHL21 KLHL26 KLHL29 KLHL3 KLHL41 KLHL42 KLK10 KLK11 KLK7 KLLN KLRB1 KLRF1 KLRG1 KLRG2 KMO KNTC1 KPTN KRABD3 KRABD4 KRIT1 KRT1 KRT10 KRT12 KRT13 KRT2 KRT222 KRT25 KRT27 KRT31 KRT33B KRT36 KRT38 KRT71 KRT75 KRT82 KRT84 KRT9 KRTAP11-1 KRTAP13-1 KRTAP17-1 KRTAP19-3 KRTAP3-1 KRTAP4-1 KRTAP4-11 KRTAP4-12 KRTAP4-5 KRTAP4-8 KRTAP4-9 KRTAP5-2 KRTAP5-9 KRTAP7-1 KRTAP8-1 KRTAP9-4 KRTDAP L1CAM L3HYPDH L3MBTL2 L3MBTL4 LACTB LACTB2 LAG3 LAIR2 LALBA LAMA2 LAMA5 LAMB3 LAMP3 LAMP5 LAMTOR1 LAMTOR2 LAMTOR4 LAPTM5 LARGE1 LAS1L LAT2 LAX1 LBH LBP LCA5 LCE1B LCE1E LCE2B LCE3D LCK LCLAT1 LCN10 LCN12 LCN6 LCORL LCT LDB1 LDHAL6A LDHAL6B LDLR LECT2 LEF1 LEMD1 LEMD2 LENEP LENG9 LFNG LGALS13 LGALS3 LGALS3BP LGALS9 LGR5 LGR6 LHCGR LHFPL2 LHFPL5 LHPP LHX2 LHX3 LHX6 LHX8 LIAS LIF LIG1 LILRA6 LILRB3 LILRB4 LIMD2 LIMS2 LIN28A LIN54 LINGO2 LIPC LIPF LMAN1L LMAN2L LMBR1L LMBRD2 LMCD1 LMNB2 LMNTD1 LMOD1 LMX1B LNP1 LNX1 LOC100129098 LOC100288966 LOC100507221 MACF1 MACROH2A2 MATCAP1 MATCAP2 MCRIP1 MRM2 MRPL58 MTLN MUCL3 MYORG NALF1 NALF2 NIBAN3 NSG2 P3H1 P3H4 PHETA2 PJVK POGLUT2 PPP1R3F RETREG3 RFLNB RIGI RIPOR2 RTL8A RUBCNL SACK1B SAXO1 SAXO2 SHISAL1 SHISAL2A SIRAL2 SMIM31 SPAAR SPMIP11 SUSD6 TAFA2 TAFA5 TLCD3A TMEM225B TSLIG3C VPS37A WHRN

Column: 12020_2023_3349_MOESM1_ESM.docx-2-Gene_6
Caption: as an internal reference for gene detection. Primer sequences were shown in Supplementary Table **S1**  Supplementary_Material revised
Genes (1312): ADGRL1 ADGRL3 CIMAP1C CIMAP3 COPS9 DNAAF6 EEF1AKMT1 GATB GATD1 HACD1 INAFM1 IRAG1 IRAG2 LGALS13 LOC389831 LOC728392 LONRF1 LONRF2 LONRF3 LOXL3 LPA LPAR2 LPCAT1 LRCH2 LRFN5 LRGUK LRIF1 LRIG1 LRP1B LRP2 LRP2BP LRP4 LRP5 LRRC1 LRRC10B LRRC15 LRRC20 LRRC23 LRRC25 LRRC37A2 LRRC4 LRRC46 LRRC47 LRRC49 LRRC4C LRRC52 LRRC61 LRRC75A LRRC8D LRRCC1 LRRK1 LRRN1 LRRN3 LRRTM1 LRRTM2 LSM10 LSM3 LSM4 LSM6 LSM7 LSMEM1 LSP1 LST1 LTB LTO1 LUC7L2 LUZP2 LUZP4 LY6E LY6G5C LY75 LY86 LYG1 LYN LYPD6B LYPLA2 LYRM1 LYRM4 LYSMD1 LYSMD2 LYSMD4 LYZL1 LYZL4 LYZL6 LZTR1 LZTS2 MAB21L2 MAD1L1 MAD2L2 MADCAM1 MAEL MAF1 MAFF MAFK MAGEA12 MAGEA6 MAGEB4 MAGEC2 MAGEC3 MAGEE2 MAGEF1 MAGEH1 MAGEL2 MAGI2 MAK MAL MALRD1 MAMDC4 MAMLD1 MAN2B1 MANBA MAOA MAP10 MAP1LC3A MAP1LC3C MAP2 MAP2K1 MAP2K2 MAP2K4 MAP2K6 MAP3K14 MAP3K15 MAP3K3 MAP3K5 MAP3K8 MAP4K1 MAP4K2 MAPK3 MAPK8IP1 MARCKSL1 MARCO MARK1 MARS2 MAS1L MAT2A MATN3 MATR3 MB MB21D2 MBIP MBLAC2 MBOAT1 MBTPS1 MC5R MCAT MCCC1 MCEE MCEMP1 MCL1 MCM2 MCM3 MCM5 MCM6 MCOLN1 MCOLN2 MCU MDH1 MDH1B MDH2 MDK MED10 MED11 MED15 MED24 MED4 MEF2D MEFV MEGF6 MEGF9 MELK MEOX2 MEP1A MEPCE MERTK MESP2 METRNL METTL1 METTL13 METTL17 METTL18 METTL21A METTL25 METTL2B MEX3B MFAP1 MFAP2 MFGE8 MFNG MGAM MGAT1 MGAT4B MGLL MGME1 MGMT MGP MGST2 MIA2 MICA MICAL2 MICB MICU3 MID1 MIDN MIEF2 MIF4GD MILR1 MINPP1 MIS12 MISP MIXL1 MKS1 MLANA MLH3 MLIP MLLT11 MMACHC MME MMEL1 MMP10 MMP12 MMP19 MMP24OS MMP26 MMP27 MMP3 MMP8 MMP9 MMRN1 MMS19 MNDA MNS1 MOAP1 MOB3B MOB3C MOCS3 MOG MOGAT1 MOGAT2 MOGS MOK MORC4 MORN2 MORN4 MOSPD3 MOV10 MPG MPP1 MPP2 MPP3 MPPED2 MPZ MRAP2 MREG MRGBP MRGPRX2 MRGPRX3 MRM3 MRO MROH2A MROH6 MROH7 MROH8 MRPL10 MRPL11 MRPL13 MRPL14 MRPL15 MRPL16 MRPL2 MRPL21 MRPL22 MRPL23 MRPL24 MRPL27 MRPL34 MRPL35 MRPL37 MRPL38 MRPL4 MRPL43 MRPL44 MRPL45 MRPL46 MRPL47 MRPL48 MRPL52 MRPL54 MRPS14 MRPS17 MRPS2 MRPS28 MRPS34 MRPS35 MRPS7 MRPS9 MRRF MRTO4 MS4A12 MS4A14 MS4A2 MS4A5 MS4A8 MSANTD1 MSH2 MSI1 MSMO1 MSN MSR1 MSRB1 MSS51 MSTO1 MSX1 MSX2 MT-ND6 MT1E MT1F MT1G MT1H MT1HL1 MT1M MT1X MT2A MTA2 MTARC1 MTCP1 MTFR1 MTHFD1L MTHFD2 MTIF2 MTMR11 MTMR12 MTMR14 MTMR4 MTMR6 MTNR1A MTOR MTPN MTR MTTP MTURN MTX1 MUC1 MUC12 MUC20 MUC5AC MUC6 MUC7 MUL1 MUS81 MUTYH MVB12A MVP MX1 MX2 MXRA5 MYADM MYB MYBPC1 MYC MYCT1 MYF6 MYH1 MYH11 MYH15 MYH2 MYH4 MYL1 MYL3 MYL6 MYL6B MYL9 MYLK MYO15B MYO16 MYO1B MYO1D MYO1F MYO9B MYOC MYOM1 MYOT MYOZ1 MYPOP MYRFL MYRIP MYZAP MZT1 N4BP2 N4BP3 NAA11 NAA35 NAA38 NAA60 NAALADL2 NABP1 NABP2 NACA2 NACC2 NAGA NAGPA NAIP NALCN NAMPT NANOG NANP NAP1L2 NAPB NARS2 NAT1 NAT10 NATD1 NBL1 NCAPD3 NCAPG NCAPG2 NCAPH NCBP1 NCBP2AS2 NCEH1 NCF1 NCF2 NCF4 NCKAP1L NCOR2 NDP NDRG1 NDRG4 NDST1 NDUFA11 NDUFA13 NDUFA9 NDUFAF2 NDUFAF3 NDUFAF4 NDUFB2 NDUFB6 NDUFB7 NDUFC1 NDUFS2 NDUFS3 NDUFS4 NDUFS6 NDUFV3 NEB NECTIN3 NEDD4 NEDD9 NEFM NEK4 NEK8 NELFB NELL1 NELL2 NEO1 NEU1 NEURL2 NEUROD4 NEUROD6 NEXN NFATC4 NFIL3 NFIX NFKB2 NFKBIA NFKBID NFKBIE NFS1 NFXL1 NGFR NHLH1 NHLH2 NHP2 NHSL2 NICN1 NIF3L1 NINJ1 NINJ2 NINL NIPA1 NIPSNAP3B NIT2 NKAIN3 NKAP NKD1 NKG7 NKRF NKX3-1 NKX3-2 NLGN1 NLRC3 NLRC5 NLRP1 NLRP10 NLRP11 NLRP13 NLRP14 NLRP3 NLRP9 NMB NME1 NME4 NME5 NME6 NME8 NME9 NMRAL1 NMRK1 NMUR2 NOC3L NOD1 NOD2 NOG NOL10 NOL11 NOP10 NOP14 NOP2 NOTCH1 NOTCH3 NOVA1 NOXRED1 NPAP1 NPBWR2 NPDC1 NPFF NPHP3 NPHS2 NPIPA1 NPIPB15 NPL NPLOC4 NPNT NPRL3 NPTX1 NPY NPY1R NPY5R NR1H2 NR1H3 NR2C1 NR2E1 NR4A1 NR4A2 NR4A3 NRAP NRBF2 NRBP1 NREP NRG2 NRG3 NRGN NRK NRM NRROS NRSN1 NRTN NRXN2 NSDHL NSF NSMCE3 NSRP1 NSUN2 NSUN5 NT5C1A NT5C3B NTF3 NTN1 NTPCR NTSR2 NUBPL NUCB1 NUDT11 NUDT13 NUDT15 NUDT2 NUDT6 NUDT9 NUF2 NUMA1 NUMBL NUP107 NUP210L NUP35 NUP85 NUP88 NUP98 NUPR1 NVL NXN NXPE3 NXPE4 NXPH4 NYAP2 OAF OARD1 OAS1 OASL OAZ2 OCA2 OCM2 ODC1 ODF1 ODF4 OGDH OLFM2 OLIG1 OLR1 ONECUT1 OOEP OOSP2 OPALIN OPHN1 OPN4 OPTC OR10C1 OR10H3 OR12D2 OR12D3 OR14J1 OR1A1 OR1A2 OR1D5 OR1F1 OR1G1 OR1Q1 OR2A4 OR2B6 OR2F2 OR2J2 OR2S2 OR2W1 OR51B4 OR51B5 OR51E1 OR51I1 OR52A1 OR52D1 OR5L2 OR5P2 OR5P3 OR5V1 OR6B1 OR7A10 OR7A5 OR7C1 OR7E24 OR8B2 OR8G1 ORAI1 ORAI3 ORC1 ORC4 ORC5 ORC6 ORMDL3 OS9 OSBPL11 OSBPL3 OSER1 OSGEPL1 OSGIN2 OSR1 OSTF1 OTC OTOGL OVGP1 OXCT1 OXER1 OXGR1 OXNAD1 OXSM OXTR P2RX1 P2RX4 P2RX5 P2RY1 P2RY10 P2RY13 P2RY14 P2RY4 P2RY6 P2RY8 P4HA1 PAAF1 PABPC4L PABPN1 PACS1 PADI3 PADI4 PAGE4 PAK3 PALM2AKAP2 PALMD PAM16 PAMR1 PANK1 PANX3 PARG PARM1 PARP12 PARP14 PARP15 PARP16 PARP9 PARS2 PASK PATE2 PATL2 PAWR PAX5 PAXIP1 PBDC1 PBOV1 PBX4 PC PCBP4 PCDH12 PCDH17 PCDH19 PCDHA2 PCDHAC2 PCDHB1 PCDHB11 PCDHB12 PCDHB14 PCDHB15 PCDHB16 PCDHB4 PCDHB5 PCDHB9 PCDHGA1 PCDHGA10 PCDHGA4 PCDHGA8 PCDHGA9 PCDHGB5 PCDHGB6 PCDHGB7 PCDHGC3 PCED1B PCGF1 PCGF2 PCGF6 PCIF1 PCK2 PCMTD2 PCNX3 PCP4 PCP4L1 PCTP PCYOX1L PDCD1LG2 PDCD2L PDCD4 PDE10A PDE2A PDE3A PDE6A PDE6G PDE6H PDE8B PDGFA PDGFRA PDHA2 PDHX PDIK1L PDK2 PDLIM7 PDPK1 PDRG1 PDSS2 PDZD2 PDZRN3 PDZRN4 PEAR1 PEF1 PEG3 PELP1 PEMT PENK PEPD PER3 PET117 PEX11A PEX12 PEX6 PF4 PFDN1 PFKM PGAM1 PGAP1 PGBD1 PGBD4 PGBD5 PGF PGLYRP4 PGM2 PGM5 PHACTR1 PHACTR3 PHEX PHF1 PHF13 PHF14 PHF2 PHF23 PHF8 PHGDH PHLDB1 PHOSPHO1 PHOSPHO2 PHOX2B PHPT1 PHYHD1 PHYHIPL PHYKPL PI4K2A PI4KA PIAS3 PIGA PIGB PIGH PIGM PIGN PIGT PIGU PIGZ PIH1D1 PIK3C2B PIK3CD PIK3CG PIK3IP1 PIK3R3 PIK3R6 PIM3 PIN1 PINK1 PINLYP PIP4K2C PIP5K1C PIRT PITPNM3 PITX2 PIWIL4 PJA1 PKD1L2 PKHD1L1 PKIA PKIB PKM PKMYT1 PKN3 PKP1 PLA1A PLA2G2A PLA2G2D PLA2G2F PLA2G3 PLA2G4A PLA2G4C PLA2G4D PLA2G7 PLAA PLAAT4 PLAC8 PLAG1 PLAU PLAUR PLBD2 PLCB2 PLCD1 PLCD4 PLCL1 PLCL2 PLCXD1 PLCXD2 PLCXD3 PLD1 PLD3 PLEK2 PLEKHA6 PLEKHA7 PLEKHF1 PLEKHG1 PLEKHG2 PLEKHG4 PLEKHG6 PLEKHM2 PLEKHM3 PLEKHO1 PLEKHO2 PLGLB2 PLGRKT PLIN2 PLIN3 PLK2 PLN PLOD1 PLOD3 PLP1 PLP2 PLPP4 PLPP7 PLPPR4 PLS1 PLSCR2 PLTP PLXDC1 PLXNA1 PLXNA3 PLXNB2 PM20D1 PMCH PMF1 PMM2 PMPCA PNLDC1 PNLIPRP3 PNMA2 PNMA8A PNP PNPLA1 PNPLA4 PNPO POC1B PODNL1 POFUT1 POLA2 POLD4 POLDIP2 POLE POLE2 POLG2 POLM POLR1A POLR2E POLR2G POLR2H POLR2L POLR3F POLR3GL POM121 POM121L2 POMGNT2 POMK POMT1 POMZP3 POP4 POP7 POPDC3 POR POTEM POU2F3 POU3F3 POU4F1 POU4F2 PPARGC1A PPBP PPEF2 PPFIBP2 PPIF PPIH PPIP5K1 PPIP5K2 PPL PPM1M PPP1R10 PPP1R13B PPP1R13L PPP1R14A PPP1R14B PPP1R14D PPP1R15A PPP1R18 PPP1R26 PPP1R36 PPP1R3C PPP1R3E PPP1R9B PPP2R1A PPP2R1B PPP2R2D PPP2R3C PPP5C PPP6R1 PPRC1 PPWD1 PRADC1 PRAF2 PRAMEF10 PRAMEF11 PRAMEF12 PRB1 PRB3 PRB4 PRC1 PRCC PRDM12 PRDM4 PRDM6 PRDM9 PRDX5 PRELID2 PREX1 PRF1 PRG4 PRICKLE2 PRIM1 PRIM2 PRIMA1 PRIMPOL PRKAB1 PRKAG1 PRKAG3 PRKCD PRKG1 PRKG2 PRKX PRM1 PRMT6 PRMT9 PROCR PROK1 PROKR2 PROSER2 PROX2 PRPF18 PRPF19 PRPF3 PRPF39 PRPF40B PRPF8 PRPH PRPH2 PRPS1L1 PRPS2 PRPSAP1 PRPSAP2 PRR11 PRR12 PRR13 PRR3 PRR32 PRR35 PRR5 PRR9 PRRG1 PRRG3 PRRT3 PRRX2 PRSS21 PRSS33 PRSS35 PRSS37 PRSS55 PRTFDC1 PRUNE2 PSAP PSAPL1 PSCA PSD2 PSENEN PSG2 PSG7 PSKH2 PSMA7 PSMB10 PSMB3 PSMB6 PSMB8 PSMB9 PSMC1 PSMC3 PSMC3IP PSMD11 PSMD2 PSMD3 PSMD7 PSMG3 PSPH PSTPIP1 PSTPIP2 PTAFR PTCH2 PTCHD4 PTGDS PTGER2 PTGER4 PTGES PTGFR PTGR1 PTGR2 PTGS1 PTGS2 PTH1R PTH2R PTHLH PTMS PTN PTOV1 PTPN13 PTPN3 PTPN6 PTPN7 PTPRC PTPRCAP PTPRD PTPRF PTPRN PTPRN2 PTPRT PTPRU PTS PTTG1 PTTG2 PTX3 PUS3 PUS7 PUSL1 PVALB PVRIG PWWP3B PXMP2 PXYLP1 PYCARD PYCR3 PYGB PYGM PZP QDPR QPCT QRFPR QTRT1 R3HCC1 RAB11FIP3 RAB11FIP5 RAB13 RAB1B RAB33A RAB36 RAB37 RAB38 RAB3A RAB3IL1 RAB43 RAB4B RAB6A RAB7A RAB7B RAB9B RABAC1 RABGEF1 RABGGTB RABIF RAC2 RACGAP1 RAD18 RAD51C RADIL RALBP1 RALGDS RALGPS2 RALY RALYL RAMP3 RANBP3L RANBP6 RAPGEF3 RAPGEF5 RAPGEFL1 RARA RARS1 RASD2 RASGEF1A RASGEF1B RASGRF2 RASGRP1 RASL10A RASL11A RASL11B RASL12 RASSF1 RASSF4 RASSF9 RBBP7 RBM10 RBM12B RBM14 RBM19 RBM20 RBM23 RBM24 RBM28 RBM34 RBM41 RBM42 RBMX2 RBMXL1 RBP5 RBP7 RBX1 RCAN1 RCBTB2 RCC2 RCCD1 RCSD1 RCVRN RDH12 RDH8 RDM1 REC114 REEP1 REG1A REG1B REG4 RELA RELB RELL1 RELL2 RELN RELT REM2 REN RENBP REPIN1 RERGL REST REV1 RFC3 RFK RFNG RFPL2 RFWD3 RGL2 RGMA RGN RGS1 RGS10 RGS11 RGS18 RGS19 RGS2 RGS22 RGS3 RGS7BP RGS8 RGS9 RGSL1 RHBDD2 RHBDF1 RHNO1 RHOBTB1 RHOC RHOG RHOH RHOXF1 RIC3 RIC8B RILP RILPL1 RILPL2 RINT1 RIPK3 RITA1 RLF RMI1 RMI2 RNASE11 RNASE6 RNASEH2A RNASEH2B RNASEH2C RNF112 RNF113A RNF122 RNF123 RNF133 RNF135 RNF148 RNF157 RNF166 RNF175 RNF182 RNF183 RNF185 RNF19B RNF2 RNF208 RNF212B RNF215 RNF24 RNF40 RNF41 RNF5 RNF8 RNFT2 RNPEP ROBO3 ROGDI ROMO1 ROR1 ROR2 RORB RTL9 SAXO6 SLC33A2 SLC61A1 SLC66A3 STN1 TENT4A TLNRD1 TMT1B
